Paper: PMC7385981
Gene lists read by software from the paper's tables and supplementary files (Rummagene). Names were converted to human gene symbols, whatever the organism studied; row order is not kept.

Column: 13148_2020_903_MOESM2_ESM.xlsx-Supplementary_table_1-Unnamed_1
Caption: score (DNAm CRP) was derived for each participant as described by Barker et al. [**2**]  Additional file 2: Table S1. CpG sites and relative weights (from Lighthart et al.) used to generate the DNAm CRP score. Table S2. SNPs and relative weights (from Dehghan et al.) used to generate the genetic score for CRP. Table S3. Summary of latent class analyses for log(CRP) and the DNAm CRP score in the Lothian Birth Cohort 1936. Table S4. Associations with determinants of CRP and the genetic CRP score. Table S5. Association between individual CpG sites and general cognitive ability (gf) in the Lothian Birth Cohort 1936 and Generation Scotland. Table S6. Longitudinal associations between the baseline DNAm CRP score and serum CRP and general cognitive ability (gf) over the four waves of follow-up in the Lothian Birth Cohort 1936
Genes (6): DNASE2, FGD2, HEATR6, SLC7A11, SOCS3, TUBB

Column: 13148_2020_903_MOESM2_ESM.xlsx-Supplementary_table_2-Unnamed_3
Genes (18): APOC1, ASCL1, BCL7B, CRP, GCKR, GPRC6A, HNF1A, HNF4A, IL38, IL6R, IRF1, LEPR, NLRP3, PABPC4, PPP1R3B, PTPN2, RORA, SALL1
